Paper: PMC9615539
Source: Rummagene, which extracts columns of genes from supplementary tables. Genes are given as human symbols even where the study used another organism, and not in the table's order.

Column: main.nxml--Gene
Caption: the treatment of hypertension with EF. EF can reduce BP by regulating these targets (**Table 1**)  Intersection of targets of Eucommiae Folium (EF) in the treatment of hypertension from the literature and network pharmacology analysisSOD1TNFCATIL-6AKT1COX-2
Genes (6): TNF, PTGS2, SOD1, CAT, IL6, AKT1

Column: mmc2.docx-2-Target
Caption: Multimedia component 2
Genes (16): PTGS1, TNF, SELE, F7, SOD1, PTGS2, DPP4, XDH, VCAM1, NOS2, IL6, STAT1, PPARG, MMP1, NOS3, CASP3
